Paper: PMC12495838
Gene lists read by software from the paper's tables and supplementary files (Rummagene). Names were converted to human gene symbols, whatever the organism studied; row order is not kept.

Column: 12935_2025_3964_MOESM2_ESM.xlsx-Sheet1-Supplementary_Table_1_20_Types_of_Post-Translational_Modification_Gene_Sets
Genes (41): PBRM1, ELP3, NCOA3, HDAC7, KAT6A, GOT2, HDAC1, KYAT3, GTF3C4, ACAT1, HDAC2, KAT2B, HDAC4, SIRT2, KAT8, SIRT5, KAT7, SIRT4, FGR, SRC, KAT5, HDAC3, EP300, SIRT3, HDAC6, KAT6B, SIRT1, KAT14, HDAC10, SIRT7, PAG1, BRD4, HDAC11, HDAC8, HDAC9, SIRT6, HDAC5, AADAT, BRD3, HAT1, EIF6

Column: 12935_2025_3964_MOESM2_ESM.xlsx-Sheet1-Unnamed_1
Genes (6): SIRT7, CPT1A, KAT2A, PAG1, SIRT5, EP300

Column: 12935_2025_3964_MOESM2_ESM.xlsx-Sheet1-Unnamed_3
Genes (7): SIRT2, SIRT3, KAT8, KAT2A, EP300, SIRT1, PAG1

Column: 12935_2025_3964_MOESM2_ESM.xlsx-Sheet1-Unnamed_4
Genes (5): PAG1, HDAC2, EP300, SIRT3, HDAC1

Column: 12935_2025_3964_MOESM2_ESM.xlsx-Sheet1-Unnamed_6
Genes (26): ZDHHC4, ZDHHC21, ZDHHC17, ZDHHC7, ABHD17A, ZDHHC19, ZDHHC3, ABHD17C, ZDHHC20, ZDHHC12, ZDHHC18, ZDHHC16, ZDHHC11, ABHD17B, ZDHHC2, ZDHHC1, ZDHHC23, ZDHHC15, ZDHHC9, PPT1, ZDHHC8, ZDHHC6, ZDHHC14, ZDHHC5, ZDHHC22, ZDHHC13

Column: 12935_2025_3964_MOESM2_ESM.xlsx-Sheet1-Unnamed_7
Genes (5): NMT1, NMT2, ARF6, ARF1, SIRT6

Column: 12935_2025_3964_MOESM2_ESM.xlsx-Sheet1-Unnamed_8
Genes (408): PCGF3, TRIM65, NEURL1, ZNF598, UBE2E2, HERC2, TRIM42, TRIM17, TRIM22, TRIM56, ARK2C, RNF186, UBA3, MIB2, MKRN3, UBE2V1, BIRC7, WWP2, PJA1, TRIM15, TRIM74, TRIM6, E4F1, UBE2L3, PEX12, RNF123, UBE2G2, MDM4, TRAF2, ZBTB12, PELI3, RNFT1, TRIM59, MNAT1, RNF168, PHF7, ZNRF3, LTN1, RNF4, RNF11, RNFT2, TRIML2, UBE2H, SIAH2, BIRC6, KCMF1, RNF128, UBE2D2, RNF103, UBE2G1, RAG1, PJA2, RNF44, TRIM26, RNF126, PLAGL1, TRIM45, RNF212B, UBE2QL1, TRIM33, TRIM64B, RFPL3, RNF34, RNF207, PRKN, TRIM60, NEURL1B, RNF150, NFXL1, TRIM4, UBR4, RNF40, UBE3D, RNF24, CUL9, ZNF341, RNF111, UBE2V2, RNF182, TRIM55, DCST1, RAD18, DTX3, RNF166, PLAG1, TRIM7, WDSUB1, PCGF2, TRIM54, NSMCE1, TMEM129, ZXDC, RNF19B, TRIM58, COP1, UBE2L6, RNF138, RNF26, MEX3C, UBE3B, TRIM10, RNF222, UBR7, HERC3, MEX3A, ZFP91, ZNF280A, RNF133, TRIM27, RNF39, UBE2M, TTC3, CBLC, AFF4, RNF121, RNF167, UBOX5, UBE3A, RNF170, TRIM75, RNF5, XIAP, SH3RF1, MUL1, TRAF5, MEX3B, UBE2C, ZNF521, BARD1, TRIM77, PRPF19, DTX1, RFFL, DTX2, PML, TRIM34, ANAPC11, RNF130, HECTD4, RNF141, UBE2E1, RNF8, PPIL2, TRIM41, RFPL4AL1, TRIM8, UBE4A, HECTD3, RNF144A, TRIM72, RFWD3, PDZRN4, RNF181, TRIM32, CGRRF1, TOPORS, UBE2B, UNK, RNF151, UBE2O, NHLRC1, FANCL, RNF145, RNF208, MECOM, UBR2, MKRN1, KMT2C, TRIM46, LONRF3, TRIM71, RNF14, TRAF7, TRIM11, UBE2Q1, TRIM68, HECW1, RNF7, RSPRY1, UBE2N, TRIM21, MID2, DTX3L, MAP3K1, PCGF1, UBA2, TRIML1, TRIM24, TRIM69, UNKL, SHPRH, BRAP, TRIM36, HERC6, RNF223, UBE2Z, RNF144B, RNF187, LONRF2, ZFPL1, PCGF6, SH3RF3, RCHY1, BIRC3, UBE2K, RLIM, UBE2S, UBE2Q2, MID1, TRIM49D1, PEX2, MYCBP2, IHO1, HACE1, HERC5, BIRC2, IRF2BP1, TRIM37, RNF217, RNF32, AKTIP, UBE2D3, TRIM38, UBE2D1, TRIM28, RNF25, RC3H1, UBE2E3, VPS41, MKRN2, RNF19A, TRIM62, HERC4, UBE2J2, TRIM31, CHFR, RNF6, TRAF6, RNF43, TRIM67, RNF113A, CBLL1, SYVN1, UBR3, UBR5, RNF224, TRIM35, RNF149, HECTD2, RNF183, RNF115, IRF2BPL, KMT2D, RBCK1, RNF2, MIB1, BMI1, UBE2L5, PEX10, SIAH1, RNF146, HLTF, RAPSN, UBE2T, UBE2D4, RNF139, LNX2, HUWE1, MDM2, RNF31, NEDD4, MGRN1, ZNF511, UBA7, MYLIP, RNF214, RFPL2, RMND5A, TRIM43, UHRF2, LNX1, RLF, TRIM63, TRIM43B, RNF41, RNF152, UBE2U, NFX1, UBA6, TRIM48, RNF13, PDZRN3, TRIM5, ARIH2, UBA5, RNF148, RFPL4B, TRIM52, BFAR, TRIM40, TRIM64, UBE3C, RNF17, ITCH, RNF112, CBLB, TRAF4, SH3RF2, LRSAM1, RNF180, RNF38, RNF135, TRIM73, PCGF5, HERC1, RNF113B, VPS18, RNF212, AMFR, CCNB1IP1, SMURF1, MSL2, UBE2W, AREL1, RNF225, SCAF11, UBE2A, RC3H2, DTX4, RBBP6, ANKIB1, UBE2J1, PELI2, NEURL3, ZNRF1, SMURF2, TRIM3, TRIM47, CBLL2, PELI1, RNF10, RNF114, TRIM2, UBA1, TRIM9, UBE2I, TRIM49B, RNF125, MAEA, RNF215, TRIM61, MEX3D, G2E3, NEDD4L, TRIM23, TRIP12, WDR59, HECW2, TRIM64C, UBE2NL, RNF157, RBX1, WWP1, RMND5B, RNF216, HECTD1, UBE2F, CBL, STUB1, CNOT4, RING1, DZIP3, TRIM25, VPS11, TRIM50, RFPL1, ZNRF4, ZNRF2, RNF220, ZFTRAF1, IRF2BP2, UBE4B, VPS8, SIAH3, RNF169, TRAIP, RFPL4A, RNF175, PHRF1, RNF20, TRAF3, TRIM49, LONRF1, TRIM39, TRIM49C, TRIM13, TRIM51, BRCA1, RNF122, RNF213, CDC34, UBR1, UBE2R2, NOSIP, RNF185, OBI1, ARIH1, UHRF1

Column: 12935_2025_3964_MOESM2_ESM.xlsx-Sheet1-Unnamed_9
Genes (16): SENP3, RANBP2, SENP7, PIAS2, SENP5, PIAS1, UBE2I, PIAS3, PIAS4, CBX4, SAE1, SENP6, UBA2, ZNF451, SENP1, SENP2

Column: 12935_2025_3964_MOESM2_ESM.xlsx-Sheet1-Unnamed_10
Genes (21): COPS6, DCUN1D2, NAE1, CUL3, NEDD8, UBA3, SENP8, CUL4B, DCUN1D1, DCUN1D4, CUL1, CUL5, COPS5, CUL2, DCUN1D5, UBE2F, DCUN1D3, CUL7, RBX1, CUL4A, UBE2M

Column: 12935_2025_3964_MOESM2_ESM.xlsx-Sheet1-Unnamed_11
Genes (8): HERC5, TRIM21, USP18, UBA7, TRIM38, UBE2L6, TRIM25, HERC6

Column: 12935_2025_3964_MOESM2_ESM.xlsx-Sheet1-Unnamed_12
Genes (11): ATG12, GABARAPL2, ATG3, ATG16L1, ATG5, MAP1LC3C, ATG7, MAP1LC3B, GABARAP, GABARAPL1, MAP1LC3A

Column: 12935_2025_3964_MOESM2_ESM.xlsx-Sheet1-Unnamed_14
Genes (5): UFL1, UFSP1, UFC1, UFSP2, UBA5

Column: 12935_2025_3964_MOESM2_ESM.xlsx-Sheet1-Unnamed_15
Genes (50): KDM6B, PRMT7, PRMT9, KDM5C, NSD2, SMYD5, KDM3B, NSD3, SETMAR, EHMT2, PRMT1, KDM4C, KMT2A, KDM2B, SETD1A, SETD2, KDM1B, SETDB1, PRMT2, SMYD3, KDM1A, DOT1L, PRMT6, NSD1, KDM6A, SUV39H1, KMT2C, SETDB2, PRMT3, KMT2D, PRMT8, KDM7A, KDM4D, PRDM9, PRMT5, SMYD4, SUV39H2, CARM1, KDM4A, KDM3A, KDM5B, KDM2A, KDM5D, KMT2B, EHMT1, SETD1B, KDM5A, KDM4B, SMYD2, PHF8

Column: 12935_2025_3964_MOESM2_ESM.xlsx-Sheet1-Unnamed_16
Genes (53): B3GNT5, ALG6, MGAT3, MGAT2, B3GNT8, GALNT18, GALNT3, GALNT11, B4GALT2, DPM3, ALG1, B4GALT3, B4GALT7, DPM1, B4GALT4, GALNT4, GALNT2, DPM2, PDCD11, B3GNT7, ALG3, GALNT7, ALG12, GALNT5, GALNT10, GALNT6, ALG2, MGAT5, GALNT17, GALNT16, B4GALT5, ALG8, GALNT12, B3GNT4, OSTC, GALNT13, B3GNT6, MGAT1, B4GALT1, STT3A, ALG9, GALNT14, STT3B, DPAGT1, B3GNT3, GALNT1, GALNT15, B3GNT2, GALNT8, B4GALT6, GALNT9, B3GNT9, ALG5

Column: 12935_2025_3964_MOESM2_ESM.xlsx-Sheet1-Unnamed_18
Genes (7): ADH5, TXN, CASP3, GAPDH, PDIA3, GSTP1, TXNRD1

Column: 12935_2025_3964_MOESM2_ESM.xlsx-Sheet1-Unnamed_19
Genes (33): PPP1CA, PPP1CB, PDGFRB, EGFR, PRKACB, MAPK3, MAP2K2, AKT3, CAMK2A, PPP2CB, PTPN11, DUSP3, PRKACA, DUSP1, JAK3, CAMK2B, PTPN1, DUSP2, MAP2K1, PTPRC, PRKACG, JAK1, AKT1, CAMK2D, MAPK1, PPP2CA, AKT2, SRC, PPP1CC, JAK2, TYK2, ABL1, CAMK2G

Column: 12935_2025_3964_MOESM2_ESM.xlsx-Sheet1-Unnamed_20
Genes (126): USP36, TRAF2, USP33, TRAF6, IKBKG, USP21, ZRANB1, ATXN7L3, CYLD, USP26, USP17L18, USP17L27, USP17L24, USP17L13, USP17L5, OTUD4, USP4, ADRM1, UCHL1, USP11, USP17L30, USP32, USP17L15, ZC3H12A, MYC, MAP3K7, USP34, USP37, USP47, USP40, OTUD7A, OTUB2, OTULIN, USP45, USP28, NLRP3, USP51, USP48, USP27X, USP17L1, UCHL5, BRCC3, OTUD1, USP38, USP31, USP24, USP17L3, USP3, USP17L25, VCPIP1, OTUD5, USP10, BABAM1, USP49, TNFAIP3, USP17L26, UBC, EIF3F, RIPK1, USP30, MINDY1, USP39, STAMBP, USP9X, PSMD14, USP35, SPATA2, OTUD6A, USP46, BABAM2, USP29, STAMBPL1, USP15, USP17L2, USP2, USP17L11, WDR48, HIF1A, USP17L22, WDR20, MYSM1, USP17L21, JOSD2, UCHL3, USP12, MINDY2, BAP1, USP16, USP22, USP14, USP17L17, USP5, USP6, RPS27A, USP17L20, USP42, ABRAXAS2, USP44, USP8, USP1, OTUB1, TP53, OTUD7B, USP17L8, USP13, USP18, YOD1, ATXN3L, ATXN3, USP17L19, USP7, USP17L12, USP17L4, MDM2, USP25, USP9Y, ENY2, USP17L29, OTUD6B, USP17L28, USP17L10, OTUD3, USP19, TRAF3, JOSD1, USP20

Column: 12935_2025_3964_MOESM3_ESM.xlsx-Sheet2-Supplementary_table_2_DEGs_between_subtypes
Genes (267): DCAF11, PDLIM5, NR1H4, SERPINA4, DGAT2, CA2, CLTA, ABCG8, PON3, ATP6V0E1, CAT, SLC22A1, ARMC9, SHROOM3, DDX31, UGT2B15, REG1A, WDR75, ARMC2, VTN, GRK3, GC, SLC25A20, AGXT, PHYH, ARHGEF26, DHX57, PSMB4, LGR4, CYP4F3, SLC41A2, TMPRSS6, FBP1, DNAH14, RPL35, CLIP1, TRIM11, FTCD, DHX34, VIPR1, GGCX, HSD17B13, SLC38A6, UGT2B10, SERPIND1, SLC38A4, SLC25A6, BCHE, TMCC1, ARID3C, PPP2R1A, SEC14L3, SARDH, ENO3, DBH, ETFDH, SERPINA5, GHR, TIGD1, WDR12, POLR1G, NUTF2, PDIK1L, MRPS21, MEGF9, PGLYRP2, DUSP23, CBS, SLC38A3, NTN3, AHSA1, CDH1, AUTS2, GBP7, EFNA4, COPS7B, RAB26, ACBD6, RAB15, STARD3NL, DPYD, CYP4A22, EDC3, MMUT, PFDN1, TFR2, ATRN, ENTPD8, MACO1, PUM3, PFDN2, F11, SHD, ALDOB, RPF2, ABAT, ISOC1, CEP89, ALDH5A1, ESRP2, RIDA, VLDLR, NNT, GATM, SLC35D1, ATIC, LARP1B, MPV17, COX18, AKR1D1, SF3B5, GLS2, CROT, SYNE1, DTD1, TRIM16, STX6, ACAA2, CASKIN2, CNIH4, ABL2, ABHD15, SLC7A2, SLC6A1, SMIM14, CPLX2, CYP4V2, UTP14A, RTN4R, KNG1, ATP1B3, COL4A3, TMT1A, NIPAL1, ACBD5, NIFK, NICOL1, SMYD5, HPX, PIGC, WASHC2A, PCK2, RBMS1, TTR, GPC6, CAPN5, CIZ1, SLC17A4, ACMSD, ADAMTSL3, HAAO, RAPGEF4, SHROOM2, SVBP, INHBC, CLDN16, EGFR, GRAMD1C, SUOX, TBX15, RRP15, TMEM40, RBMX2, TP53RK, F2, UGP2, SLC51A, SEPTIN11, C8B, GLYATL1, PSMD4, PRG4, PIPOX, HDDC2, GYG1, HDAC2, HRG, GUSB, SOWAHB, PANK1, CCDC77, TDO2, FXYD1, UBE2R2, TBX19, FRAT1, NUP62, HABP2, SPRYD4, TIGD2, TF, OIT3, CYP4A11, SEMA5A, ADAMTS9, PREB, GGPS1, FDX1, EXOSC3, SLC22A7, PDE8A, CYTH2, FETUB, ENTPD5, TMEM220, HMGCS2, XDH, UGT2B7, IFNGR1, B4GALT3, RPIA, IVD, APOA1, BDH2, BDH1, TRMT61A, IYD, DHRS1, AKAP9, SMARCAL1, AFM, EPDR1, HSPBAP1, KIF2A, NR1I2, APOF, CYP2C8, URM1, PIK3C2G, SUCLG2, PDXDC1, HSF2, ALB, HSD17B6, DHTKD1, OXER1, FEZ2, STK39, PGCKA1, ALDH8A1, CDK7, RUVBL2, ACACB, ATP2B2, CCT3, HAL, ADM, ITIH2, TMEM82, THADA, THUMPD2, ZCCHC7, KLKB1, PLGLB2, MOGAT2, CHST7, EPHA1, CTSO, PPP1R3B, THRB, SCARB2, HAO2, IGFALS, ARHGAP20, AFF1, PRRG4, NOL8

Column: 12935_2025_3964_MOESM5_ESM.xlsx-Sheet1-Cancer_stemness_signature
Genes (360): NDUFAF4, LCK, USP44, MCM7, MCM10, RAD54B, FGFR1, NANOG, ZNF195, CER1, SLC38A1, BMPR1A, PIPOX, FZD5, RFC4, CHAF1A, FXR1, SFRP1, DIAPH2, GAL, BUB1B, AMD1, ZSCAN10, FKBP5, TUBB2B, SEMA6A, CDC25A, PITPNC1, NOLC1, NUP107, ACTN3, GPC4, WDR12, DDX18, EXOSC5, SCGB3A2, TFAM, SRSF7, HELLS, PPP2R2B, CACHD1, TERF1, M6PR, FGF13, CKMT1A, UTF1, DSCC1, RRM2, PARP1, EPHA1, PRKX, ACTC1, NASP, SEPHS1, MFGE8, NLGN4X, OLFM1, G3BP1, ROBO1, PDK1, CLDN6, ITPR3, ERBB2, SMS, POLE2, HESX1, ZNF398, MSH6, FOXD3, CXADR, SIRT1, RCC2, SLC7A3, PCDH1, NOC3L, POLR3G, GPM6B, RCC1L, CDT1, SOX2, DBNDD1, HSPD1, ZIC3, NCAPH, TMEM177, IFITM1, TMPO, PNN, KCNS3, MIS18BP1, TRIM22, PODXL, PAK1IP1, SPC25, PRDM14, FGF2, GPR176, RBBP8, SALL1, AUTS2, TENT5B, DNAJB6, AKIRIN1, USP9X, CBX5, BUB3, MSH2, GINS4, ELOVL6, RFC3, RPS24, PNISR, CDC20, EXOSC9, PASK, RAD51AP1, CAMKV, NAA15, RAP1GAP2, TCF7L1, MAN2A1, LSR, GNL3, TMX1, LGR4, NOP16, KIF2C, LEFTY1, EPRS1, TTLL12, ATP1A2, MTA3, CD24, CRIPTO, PROM1, PSIP1, PIMREG, IGF2BP3, PRPF40A, NUDT15, SRA1, PIK3CB, FANCL, MICB, PFAS, SCNN1A, DHFR, MYO19, HMGB3, BRIX1, RNF138, NTS, LIN28A, POU5F1, DLGAP5, CRABP1, HSPA8, FABP5, HMMR, NFYB, SLC13A3, DNMT3B, NPM1, ZNF770, CCNB1, CYP2S1, SSB, GPR19, PTPRZ1, PRIM2, ZNF267, ETV1, CEBPZ, VSNL1, GDF3, PUS1, BOP1, HSPA4, DLG3, DIDO1, FZD7, TNPO3, KAT7, HNRNPAB, BIRC5, KLHL7, RUVBL1, MAP7, AURKB, CAPRIN2, CDC6, ERCC6L, VRTN, CRABP2, MIS18A, PLAAT3, PRKD3, MTHFD1, RABGAP1L, PPP2R1B, MRS2, NOP56, PPM1B, ECT2, DNA2, SINHCAF, SNRPA, RAB3B, SNRPN, DDX21, SALL2, HAS3, OAZ2, ACTA1, GJA1, CYP26A1, EPB41L4B, C1QBP, MCM6, PDCD2, NUP37, FUBP1, GART, NFE2L3, NODAL, CNTNAP2, CHEK2, PRPS1, EGLN3, ANGEL2, BUB1, MAK16, SLC6A8, PTTG1, AZIN1, TNNT1, HMGA1, NTHL1, CDCA5, MED14, PAK1, OIP5, SFRP2, SLC29A1, CBS, DEK, SORL1, RARRES2, CNMD, JARID2, NLN, KRT8, NMU, ILF3, PRIM1, NUDT1, SLC39A10, MCM4, AASS, GABRA5, BCL2L12, GNPTAB, KIF5C, G3BP2, KIFC2, UGP2, MTHFD2, AEN, HPS3, FEN1, ESF1, DSG2, NOL11, PLCB3, TUBB4B, NPM3, CTSC, AP1M2, MGST1, ALPL, PTPN2, KLKB1, DCLK1, ADA2, ZIC2, CCNA2, DNMT3A, ABCE1, PRMT3, NCAPG2, GMNN, FRAT2, GPRC5B, KIF4A, IDO1, GINS2, NUDT21, SRSF1, PYCR2, ESRP1, ETV4, MCM3, ZNF589, DPPA4, CASP3, BRWD1, PAICS, COCH, CRMP1, L1TD1, LARP7, MTF2, WDHD1, MAD2L2, CDK1, CHEK1, MCM5, HOMER1, TRIM24, KPNA2, SPRY4, GLDC, PIM2, MDN1, USO1, GAD1, TIA1, SERBP1, CHST7, MAT2A, CSE1L, LYPLA1, LGALS8, TEAD4, SLC16A1, LRP8, MAL2, ADD2, ST6GAL1, EPCAM, FOXO1, IGF2BP2, COBL, ADAM23, PMAIP1, DMKN, PUS7, UNG, RRP15, TMEFF1, SYNGR3, LRRN1, GABRB3, ARL5B, ORC1, LRIG1, CCAR1, SALL4, RRAS2, MCM2

Column: 12935_2025_3964_MOESM5_ESM.xlsx-Sheet1-Cancer_proliferation_signature
Genes (190): MTHFD1, SPI1, MPL, MERTK, SRF, CDK5RAP3, INHBA, KIT, PTPN2, ACIN1, RCOR1, PRMT1, ALAS2, TRIM58, SP3, JMJD6, UBA5, ZFPM1, TMEM14C, EPO, VPS13A, RHAG, FCER1G, STAT3, RPS19, GATA1, BMP4, PIK3CB, KMT2E, SH2B3, MAFB, BPGM, HSPA9, RACGAP1, CSF1, NCSTN, JAM3, HMGB1, FCAR, KITLG, INHA, UFL1, MYB, PRKDC, DMTN, CASP3, ALAS1, SENP1, BCL6, ATP5IF1, STAT1, MED1, RPS17, ETS1, ZNF16, FLVCR1, HDAC6, IL6, SELENOW, TSPAN9, CDIN1, HMGB2, RB1, SLC48A1, PDE4B, SLC11A2, KAT7, ISG15, JAK2, FAM3D, FOXO3, P4HTM, HCAR2, STAT5A, SFXN1, MAEA, GATA3, XKR8, ACVR1B, BAP1, B2M, FECH, ABCB10, PIK3CD, PRDX1, BAX, NFE2L1, NCKAP1L, ID2, ARID4A, ETV2, SLC25A40, BRD1, TSPO2, HSPA1A, BBIP1, BBS4, THRA, RHEX, HOXA5, RAC2, ZFP36, SLC25A5, HNRNPU, KCNQ1, RAC1, DIAPH3, LDB1, GATA2, BAK1, ANXA1, MIMS2, HSCB, HOXB6, SLC4A1, NEMP1, LYAR, LYN, ADGRF5, SOD1, TCEA1, AXL, SMAP1, TRAF3IP2, L3MBTL3, HIPK2, ANKRD54, CDK6, BTK, GLUL, SLC1A5, MFHAS1, INPP5D, GCNT4, CEBPG, AHSP, PLA2G10, G6PD, TRIM10, KLF1, HCLS1, EPAS1, ACVR2A, PKNOX1, TGFBR3, HBZ, SLC7A11, SCNN1B, HMOX1, MAPK11, MAPK14, YPEL4, ADAR, ITPKB, BCL2L11, PTBP3, ARNT, MPIG6B, STAT5B, HSPA1B, ERCC2, KLF13, TAL1, RPS14, SLC15A4, DYRK3, FOXP3, IKZF1, ZBTB7A, SLC25A38, HEATR3, LIPA, RPS24, MB, CCR2, SMAD5, CITED2, VEGFA, HIF1A, CHMP5, EPB42, ZFP36L1, GPI, KLF2, ADAM17, NCAPG2, DNASE2, IREB2, NF1, TMOD3

Column: 12935_2025_3964_MOESM5_ESM.xlsx-Sheet2-HDAC6
Genes (189): ANKRD54, ARNT, HIPK2, VPS13A, SLC4A1, TSPAN9, P4HTM, HMGB2, SLC7A11, SLC25A40, GATA1, MED1, SLC25A38, ZBTB7A, RPS19, HSPA1A, RACGAP1, MIMS2, RHAG, CASP3, STAT5B, ACVR1B, BAP1, GLUL, MB, ITPKB, ISG15, BAX, SLC15A4, HSPA1B, L3MBTL3, SP3, JAK2, RHEX, NCKAP1L, INHA, RAC1, KIT, DIAPH3, EPO, AXL, FLVCR1, ID2, PIK3CD, HEATR3, ANXA1, ABCB10, DMTN, MPIG6B, BMP4, ADAM17, NCAPG2, RCOR1, XKR8, ADGRF5, GPI, AHSP, EPAS1, SCNN1B, NEMP1, ZFPM1, UBA5, NCSTN, ETS1, MERTK, CITED2, LDB1, ETV2, JMJD6, IREB2, HCAR2, HMGB1, ARID4A, TAL1, BAK1, MAPK11, YPEL4, BTK, PTBP3, KCNQ1, MPL, SENP1, HOXA5, G6PD, FOXP3, SFXN1, STAT1, STAT3, TRAF3IP2, HOXB6, HIF1A, TMOD3, RAC2, SLC11A2, SELENOW, KMT2E, GCNT4, NF1, DNASE2, ALAS2, SRF, PRMT1, BCL6, HSPA9, DYRK3, PIK3CB, ALAS1, HBZ, RPS24, MAEA, SOD1, ACIN1, INPP5D, TRIM58, LIPA, MYB, KLF1, SH2B3, PRDX1, SMAD5, FCER1G, LYAR, NFE2L1, HNRNPU, STAT5A, INHBA, ZNF16, TGFBR3, ZFP36, HSCB, GATA2, IL6, SPI1, JAM3, VEGFA, LYN, BBIP1, TCEA1, TMEM14C, RPS14, RB1, FOXO3, SMAP1, CDK5RAP3, SLC1A5, ACVR2A, PTPN2, ERCC2, CSF1, GATA3, MFHAS1, BBS4, CHMP5, FECH, RPS17, UFL1, CEBPG, HCLS1, KLF13, PLA2G10, PKNOX1, CCR2, KAT7, SLC48A1, ADAR, ATP5IF1, BRD1, MAPK14, TSPO2, CDIN1, EPB42, FAM3D, HMOX1, CDK6, BPGM, SLC25A5, MTHFD1, FCAR, PDE4B, BCL2L11, KLF2, PRKDC, IKZF1, THRA, TRIM10, ZFP36L1, KITLG, MAFB, B2M
